Paper: PMC12340068
Gene lists read by software from the paper's tables and supplementary files (Rummagene). Names were converted to human gene symbols, whatever the organism studied; row order is not kept.

Column: 41598_2025_Article_12837.nxml-Table_1-Formula_no
Genes (10): F9 F11 F2 F8 F12 F5 F10 F3 F7 ATP5PF
